Paper: PMC8584187
Source: Rummagene, which extracts columns of genes from supplementary tables. Genes are given as human symbols even where the study used another organism, and not in the table's order.

Column: ijms-22-11618.nxml--Unnamed_0
Caption: this new form of miRNA-based regulation and its potential implications in development and disease. **Table 1**  Summary of the RNA splicing factors discussed in this reviewSR ProteinsSRSF2SRSF6SRSF7SRSF9hnRNPshnRNP A2PTBsPTBP2RBFOXRBFOX2RBFOX3QuakingQKI-6QKI-7CELFCELF2NOVANOVA2RBMRBM24ESRP1
Genes (11): CELF2, ESRP1, NOVA2, PTBP2, RBFOX2, RBFOX3, RBM24, SRSF2, SRSF6, SRSF7, SRSF9
